Paper: PMC9412946
Gene lists read by software from the paper's tables and supplementary files (Rummagene). Names were converted to human gene symbols, whatever the organism studied; row order is not kept.

Column: Table_2.XLSX-Complementary_studies-Unnamed_1; Table_1.XLSX-SA_C_cohort-Unnamed_2
Caption: Two hundred sixty-one subjects affected by CLN1, CLN2, CLN**3**  Click here for additional data file
Genes (10): CLN3 CLN8 NUCLEOLIN GRN TPP1 CLN5 CLN6 PPT1 MFSD8 ATP13A2

Column: fneur-13-920421.nxml--Unnamed_0
Caption: Sixty DNA variants have been described in 119 individuals of the SA&C population (**Table 1**)  List of DNA variants described in the SA&C cohortCLN1CLN2CLN3CLN5CLN6CLN7CLN8CLN11CLN12
Genes (9): ATP13A2 CLN5 CLN8 GRN CLN6 TPP1 CLN3 PPT1 MFSD8
